Paper: PMC11748834
Gene lists read by software from the paper's tables and supplementary files (Rummagene). Names were converted to human gene symbols, whatever the organism studied; row order is not kept.

Column: v1.xml-Table_1-gene_symbol
Genes (9): FCGBP DUSP1 PIGR TFF2 MUC5AC MUC5B PON1 CLCA1 SLC26A4
